Paper: PMC11911010
Source: Rummagene, which extracts columns of genes from supplementary tables. Genes are given as human symbols even where the study used another organism, and not in the table's order.

Column: geae014.nxml-Table_3-Gene
Genes (13): ATM, BRCA1, BRCA2, ERCC2, MLH3, MPL, MSH3, MUTYH, NF1, PALB2, PMS2, POLE, STK11

Column: geae014.nxml-Table_4-Gene
Genes (21): APC, APEX1, ATM, BRCA1, BRIP1, CDKN2B, ERCC2, FAN1, MLH1, MSH2, MSH5, MSH6, NBN, PALB2, PMS1, PMS2, POLD1, POLE, RECQL5, SMAD4, TP53
